Paper: PMC12491335
Source: Rummagene, which extracts columns of genes from supplementary tables. Genes are given as human symbols even where the study used another organism, and not in the table's order.

Column: 12024_2025_Article_944.nxml-Table_2-Gene
Genes (5): CASQ2, KCNE1, RYR2, SCN10A, SNTA1

Column: 12024_2025_944_MOESM2_ESM.pdf-0-Gene
Genes (28): ABCC9, AKAP9, ANK2, ASPH, CACNA1C, CACNA1D, CACNA2D1, CACNB2, CALM1, CALM2, CALM3, CASQ2, CAV3, CDH2, DPP6, EMILIN3, GJA5, GPD1L, HCN4, KCNA5, KCND3, KCNE1, KCNE2, KCNE3, KCNE5, KCNH2, KCNJ2, KCNJ5

Column: 12024_2025_944_MOESM2_ESM.pdf-1-Gene
Genes (21): KCNJ8, KCNQ1, LMNA, NPPA, PKP2, PLN, PRKAG2, RANGRF, RYR2, SAMD11, SCN10A, SCN1B, SCN2B, SCN3B, SCN4B, SCN5A, SLMAP, SNTA1, TNNT2, TRDN, TRPM4

Column: 12024_2025_944_MOESM4_ESM.pdf-0-Gene
Genes (9): CACNA1C, CACNB2, CAV3, KCNA5, KCNE3, KCNQ1, NPPA, RANGRF, SAMD11

Column: 12024_2025_944_MOESM4_ESM.pdf-1-Gene
Genes (11): ABCC9, CACNA2D1, CACNB2, CDH2, GPD1L, KCNE1, KCNJ8, PKP2, SCN1B, SCN5A, SNTA1

Column: 12024_2025_944_MOESM4_ESM.pdf-3-TRPM4
Genes (5): AKAP9, ASPH, CACNA1D, HCN4, SLMAP

Column: 12024_2025_944_MOESM4_ESM.pdf-5-TRDN
Genes (6): DPP6, KCNH2, KCNJ5, LMNA, PRKAG2, TRDN
